Gene lists read by software from the paper's tables and supplementary files (Rummagene). Names were converted to human gene symbols, whatever the organism studied; row order is not kept.

Genes (13): TBP PPP2R2B ATXN3 NOP56 ATN1 CACNA1A ATXN7 DAB1 ATXN10 THAP11 TWNK FGF14 ATXN1
Column: MDC3-12-2071-s001.docx-0-Phenotype

Genes (15): ZFHX3 BEAN1 ATXN7 FGF14 THAP11 ATXN10 TBP ATXN1 ATXN3 ATXN2 NOP56 CACNA1A ATN1 PPP2R2B DAB1
Column: MDC3-12-2071-s001.docx-0-Gene

Paper: PMC12715325
